Gene lists read by software from the paper's tables and supplementary files (Rummagene). Names were converted to human gene symbols, whatever the organism studied; row order is not kept.

Genes (6): IMPG1 PDE6B PRPF8 RPGR USH2A WDR19
Column: srep32792.nxml--Gene
Caption: pathogenic missense variants including their frequencies and in silico prediction results are listed in **Table 2**  Population frequencies and in silico predictions of novel missense putative pathogenic variantsIMPG1USH2AWDR19RPGRPRPF8PDE6BC21ORF2

Paper: PMC5011706
